Gene lists read by software from the paper's tables and supplementary files (Rummagene). Names were converted to human gene symbols, whatever the organism studied; row order is not kept.

Genes (35): CBFA2T3 CSNK1E CSNK1D CSNK2A1 MAP4K1 TFEC KAT8 PPM1A DUSP2 DUSP4 PRKACB CDKN1A MAPK1 HCK PLPP3 PRKCI FYN SAT1 CSNK2A2 MTMR6 STK38 NEK9 OXSR1 MAPK13 MEF2B ESR1 MAP4K4 TRIO HDAC1 RELB MAP2K3 GCAT TRIB2 PPP4R1 NEK7
Column: nihms138249.nxml--Signaling_Protein
Caption: and 35 TFs affecting more than 30 MYC targets were considered. Among the former (**Table 1**)  Top modulators of MYC inferred by MINDy among signaling proteins and TFsModulatorSMAD3AHRCREMDDIT3DRAP1ZKSCAN1NR4A1BHLHB2ATF3NR4A2UBTFNFKB2HOXB7BACH1SOX5FOSARNTIRF1ETV5TCF12SMAD2NFATC4E2F5JUNCUTL1ESR2ZNF354AMAFSMARCB1BRD8-0.040.92

Genes (30): ETV5 CUX1 SMARCB1 NFATC4 SOX5 JUN SMAD3 DRAP1 SMAD2 ARNT AHR ESR2 ATF3 IRF1 NR4A1 MAF HOXB7 NR4A2 E2F5 NFKB2 DDIT3 ZKSCAN1 CREM FOS TCF12 UBTF BRD8 ZNF354A BHLHE40 BACH1
Column: nihms138249.nxml--Unnamed_5

Paper: PMC2753889
